Paper: PMC8906031
Gene lists read by software from the paper's tables and supplementary files (Rummagene). Names were converted to human gene symbols, whatever the organism studied; row order is not kept.

Column: JCLA-36-e24263-s002.docx-0-mRNA
Caption: several significant correlations between them. However, most of these correlations were very weak (Appendix **S2**)  Supplementary Material  Click here for additional data file
Genes (22): ATM, BCL2L1, CASP3, CBL, CBX7, CD274, CD9, CDH1, FGF1, FOXO4, FSCN1, GLI1, MSH3, NOB1, NOTCH1, NOTCH2, PKM, RBMXL1, SIRT3, SMAD4, SMO, SP1

Column: JCLA-36-e24263.nxml--TCGA_Breast_Cancer
Caption: (Table 6). Moreover, several mRNAs of this network showed altered expression in TCGA‐BRCA (Table **7**)  Expression of mRNAs involved in hsa_circ_0005986 in TCGA‐BRCASIRT3CBX7RBMXL1XRCC5SMOPKMEEF1A2CASP3NOB1SP1CDH1CBLFGF1NOTCH1CD274BCL2L1TERTCCND2GLI1NOTCH2SMAD4FOXO4IRS1IGF2HOTAIRCD9MSH3ATMGSTP1
Genes (28): ATM, BCL2L1, CASP3, CBL, CBX7, CCND2, CD274, CD9, CDH1, EEF1A2, FGF1, FOXO4, GLI1, GSTP1, IGF2, IRS1, MSH3, NOB1, NOTCH1, NOTCH2, PKM, RBMXL1, SIRT3, SMAD4, SMO, SP1, TERT, XRCC5

Column: JCLA-36-e24263-s001.docx-0-mRNA
Caption: the correlation between all mRNAs and miRNAs in this network is provided in Appendix **S1**  Supplementary Material  Click here for additional data file
Genes (41): AKT1, ANG, ATF3, BTG2, CDKN1A, CHL1, CREB5, CTNND1, DOHH, E2F1, ELF2, ERBB2, EXOG, FGB, FGG, FRAT1, GAB1, HECW2, IFNG, ILF3, ING5, MET, MGMT, NACC1, NLK, NRP2, OLR1, PHF10, PHLPP1, PTP4A1, RB1, RECK, RSU1, S100PBP, SIAH1, SMAD3, SMAD7, STAG2, TGFB1, TGFBR2, ZEB1
